Paper: PMC5754246
Gene lists read by software from the paper's tables and supplementary files (Rummagene). Names were converted to human gene symbols, whatever the organism studied; row order is not kept.

Column: v1.xml-Table_2-Symbol
Genes (7): CBX5 IFNG EGF CTNNB1 EGFR CDX2 TNF
